Paper: PMC6510457 (part 2 of 3)
Gene lists read by software from the paper's tables and supplementary files (Rummagene). Names were converted to human gene symbols, whatever the organism studied; row order is not kept.

Column: pcbi.1006951.s003.xlsx-S2_Table-Unnamed_47
Genes (56): ATAD2, TAF1A, GPR174, OLFML2B, TAB2, CDC45, MORC1, DST, ADK, ACER2, MS4A6A, NEFL, MXD4, PPP3CC, NFS1, CFL1, IFI6, PBX3, CDAN1, LTA, TLR4, HSD17B6, AIF1, LRR1, C2, PTPN1, CXCL11, CDKN2C, SNX3, TRA2A, HLA-DOA, IFI27, LAMB3, CLIC1, C11orf87, MAMDC2, IFIT1B, PADI4, VAMP8, SOX4, SPRED2, FNBP4, VNN2, GNPTAB, PTX3, GPI, PLSCR1, TOR3A, RHEB, ZNF366, PDGFA, CCL4, PLBD1, CDCA3, SEC24A, LTF

Column: pcbi.1006951.s003.xlsx-S2_Table-Unnamed_48
Genes (54): ITGAL, ICAM1, BID, CXCL13, DHX58, AIMP2, H1-5, SUN2, RIOX2, GP1BB, ATF2, DUSP4, CENPF, TBC1D13, SLC66A3, RPS6KB1, HMGA1, BRINP1, XPO6, FOXO3, GSAP, MT1A, SOX4, SIGLEC8, SLFN11, FKBP14, AHNAK, RPL32, ANGPTL2, PAPSS2, KDM5D, GBP5, CXCL8, IFIT1, TNFRSF17, SLAMF7, CD163, MAP3K6, DUSP6, TMEM87A, LHFPL2, LST1, FAM184B, GAB2, EIF2AK2, IER3, CREBBP, BLOC1S6, CCL8, CMPK2, FABP1, HBA2, RBPJ, RRM1

Column: pcbi.1006951.s003.xlsx-S2_Table-Unnamed_49
Genes (53): TLR5, MTF1, PDGFB, CCL11, LAIR2, ENO1, RNF125, ASB13, AUTS2, TRAF3, TNC, CYTIP, STAT4, IL18BP, OGT, PHACTR1, RRM1, CD86, PYHIN1, KLRB1, PTPRE, ADGRG5, SPC25, IFNG, SPATS2, SLC39A6, GATA3, MSC, CDK4, NFE2, LAT, SLC6A9, S100A9, TRAPPC2, BUB1B, FSTL3, LRFN4, PCOLCE2, EGR1, RPS6KB1, RASGRP2, ACOD1, KMT2A, UBD, CFI, CDA, ADAMDEC1, FABP1, SMC6, IER3, GMFG, DDB1, PIK3R5

Column: pcbi.1006951.s003.xlsx-S2_Table-Unnamed_50
Genes (52): ESYT2, CCR2, CLSPN, PCLAF, ADAMTS14, NKG7, RIPOR2, MAGOH, SPRY1, BTG2, BLZF1, TFDP1, CHL1, CNOT10, AKAP8L, SPIB, CXCL5, RHBDF2, MPO, GPR20, CXCL3, C4orf46, CDCA3, PCBP1, HLA-DMA, NUP98, NRIP3, PTX3, TOX2, PDK4, ACOT7, PYHIN1, DEPDC1, CYBRD1, SERPINB2, PARM1, PPBP, BCL2L1, NUSAP1, USP18, NFE2, CHDH, ACE, DPEP2, IGK, RASGRP2, LSM1, HPCAL4, PFDN1, DDX60, CEBPG, ADAMDEC1

Column: pcbi.1006951.s003.xlsx-S2_Table-Unnamed_51
Genes (53): ATP6V0C, NTRK2, EGR1, HDDC2, PHLDA1, LGALS3BP, IRF4, KLF10, RGS18, ADAM12, MT1H, LILRA3, SIK1, PPP2CB, ZFYVE28, MS4A3, CD177, RXRA, GPR39, ZP1, RND1, CSF2RA, GPRC5B, ZNF281, PCED1B, SYT11, OLFML2A, YWHAQ, STAT2, CXCL3, ZDHHC15, KIF5B, GRB14, STARD7, TIPARP, TIFAB, REPS1, AURKA, SERPINB7, APOBEC3C, IGH, IRGM, NCK2, IL5RA, SSR1, NLGN2, STIL, SCD, HELLS, HYPK, G0S2, LDHB, ADCY3

Column: pcbi.1006951.s003.xlsx-S2_Table-Unnamed_52
Genes (53): CCDC6, PON2, BZW2, AGRP, RMC1, MT1F, EPHB2, DDX60, MSI2, SMARCE1, ITGB1BP1, GPRC5B, SLC41A3, HERC6, DHRS7C, METRNL, LILRA5, UBE2T, PRXL2A, ADCY3, CXCL3, CCR5, MBD2, IRF5, HSPA13, SPP1, TLR1, PDE4DIP, TRAF4, CEP135, HSPA2, SAT1, MAGOH, MAP2K4, PGLYRP1, SLC28A3, MBP, BCAT1, PLK3, ALPL, RPS4X, MAP3K13, TCF7, ST3GAL1, ITGA6, PADI2, SPI1, PARP11, PLIN2, PLSCR2, HILPDA, PCLAF, YWHAH

Column: pcbi.1006951.s003.xlsx-S2_Table-Unnamed_53
Genes (52): KHDRBS3, CXCR3, NBPF11, CCL5, GXYLT2, DACT1, HSP90AA1, ADAMTS4, GPC1, TRABD2A, KIF5B, XPNPEP3, FAM107A, TRIM5, LST1, TPPP, TRIP13, SLC24A3, SLC26A4, NAMPT, PMP22, IL23R, SLC7A5, TCF3, TNNT2, ID3, CLIC1, CHST7, P2RX7, PANX2, TM4SF5, NAIP, ENG, SINHCAF, AGRP, CCL3, ACVR1, TNFAIP3, XK, HS3ST3B1, SLC31A1, PRDM1, CD68, RTP4, NCOR2, LDHA, RASL10A, FXYD5, TNC, SYT13, TTN, VAMP8

Column: pcbi.1006951.s003.xlsx-S2_Table-Unnamed_54
Genes (53): MRAS, CEBPA, LXN, APOC2, RSAD2, CHST15, B3GALT2, STX11, DNPEP, SPEN, SLC7A5, F13A1, SLC3A2, DEPDC1, FOS, DNAI2, SPRR1B, FLNC, STX6, CEP55, TJP2, PPARGC1A, NAA25, C5orf15, BATF3, TNFAIP3, TOP2A, CD47, VCAM1, TRAF4, TMEM182, STAT2, KARS1, DTWD2, INTS3, TCL1A, PRKCZ, TSPAN3, TMEM256, NIPSNAP1, PNPLA2, AGR2, EIF6, MMD, SLC14A1, CAPG, MCEMP1, ARRDC3, HBA1, SEMA6D, SNX2, SLC2A6, IL2RA

Column: pcbi.1006951.s003.xlsx-S2_Table-Unnamed_55
Genes (50): PTGER2, ARID5B, MAX, MLKL, TRAF3, SAMSN1, GPR157, ADM, CA12, MMP7, SLFN12, DAPK3, SATB1, NMT2, LRRC15, MARCKSL1, HBA2, ST6GAL1, CXCL6, CHST13, ADAR, CD200R1L, HLA-DRB3, PREX1, ARHGAP15, F13A1, STAT1, TTN, FFAR2, ANTXR2, SEC62, NCEH1, PPBP, ALG14, CD80, FGL2, NACA, ICAM3, ITPRIPL1, SRC, ANXA5, PPP1R14A, P2RX7, CLCA1, C19orf38, TRIB1, TNFAIP8, TPX2, MXD1, CTSK

Column: pcbi.1006951.s003.xlsx-S2_Table-Unnamed_56
Genes (47): KIF21B, TRIP12, YME1L1, CCL3, PRKCZ, TTN, PTPN13, TYR, HBA2, PCBP1, TRAT1, GATA3, GBP2, HSP90B1, MMP9, ITM2A, MTSS1, ASCL2, CDCA5, APOE, MARCKSL1, C1orf54, LSM5, CD40, MS4A7, EEF1AKMT3, RNF214, TMEM243, NUP160, TOR3A, L3MBTL4, TENM4, CXCL11, RBP7, LIPA, ORM1, MSRB3, ZBTB16, SCPEP1, ERP29, EIF3K, TCIRG1, TFDP1, B4GALT4, CCR2, THBS1, DHRS11

Column: pcbi.1006951.s003.xlsx-S2_Table-Unnamed_57
Genes (47): MRPS6, IL15, S100A11, OXR1, TRIM6, FLRT2, ZFP36L1, CSF2RA, S100A8, GADD45B, ADAM15, RCAN1, TSPAN13, PRDX6, C12orf75, ANXA5, SKA1, CD247, TNIP1, HMGB1, CCN1, STAT1, TRAF1, AK1, CNGB3, TSPAN32, TFPI2, MX1, HOPX, UBE2C, ACTN1, MAP2K5, CRABP2, RAB3IL1, CDK1, PCNA, BDKRB1, VASH2, MB, TBC1D2, F2RL1, ZDHHC11B, KDM2B, FYN, TRAM1, NUDT1, PIK3R6

Column: pcbi.1006951.s003.xlsx-S2_Table-Unnamed_58
Genes (47): LYSMD2, RNASE1, FEZ1, CAVIN1, ALPL, C17orf58, MS4A4A, IRF2, NPRL3, NBEAL2, ATF3, CERS6, LYST, PARD6B, ATXN1, TRAM2, TTYH2, KNL1, ETS1, TNFRSF18, GCHFR, COL11A2, MAF, SORL1, FOLR2, RBL1, ACACA, IFIH1, POLR3F, LAPTM5, HNRNPU, SRGAP2, ST14, MTPAP, AREG, HES4, PDE4C, RBPJ, HADH, BMPER, GK, HPGD, NETO2, USP53, ACTN1, UBE2S, PTGER4

Column: pcbi.1006951.s003.xlsx-S2_Table-Unnamed_59
Genes (46): PTPRO, UIMC1, UBE2G1, PPP4R1, LY6E, PGLYRP1, ZBED2, PRAG1, PCOLCE2, PSMC2, BHLHE41, CP, PDLIM1, TENT5C, ATP5F1A, SKA1, NUAK2, EBI3, SDC4, LDHA, HLA-DQB1, BIRC3, MS4A6A, GLP1R, TNFSF15, CADM1, CTSB, LAD1, CDCA3, ZFP36, PLTP, GJC1, CHST15, GPM6B, CXCL11, KIF11, RASAL1, DAPK3, OAS2, MB21D2, SIAH1, SDC1, BLNK, NFXL1, GK, TNFRSF1B

Column: pcbi.1006951.s003.xlsx-S2_Table-Unnamed_60
Genes (46): AQP3, WDR19, LAT, FBP1, HERC6, HMOX1, SMCO4, LPAR1, KIF18B, STX8, HLA-F, CHMP3, AFAP1L2, TCEAL4, UBA7, WARS1, FLRT2, PPP1R14A, UBE2J1, ZWINT, NAA20, ZNFX1, ADAMTS1, BCL10, PNKD, KLF5, SERPINE1, MARCKS, MS4A6A, TM9SF2, LTB, ZDHHC11, PGD, CCL20, GPC2, FKTN, BHLHE41, VCAN, SDC2, YME1L1, LRRC8D, GLUL, ZFYVE16, PLP2, CD9, IFNGR2

Column: pcbi.1006951.s003.xlsx-S2_Table-Unnamed_61
Genes (45): WARS1, PTX3, CXCL9, TRAF3IP2, SOCS1, CD247, BATF3, FUCA1, EIF6, NCOR2, SMARCD3, TRPC6, C17orf58, NOD2, PLRG1, FGL2, ISG20, IFI30, KIF5C, RHBDF2, PYGL, FBXO15, SERPINF1, SGO1, EZR, MMP10, BAG1, POMZP3, IL1B, TLR5, HAUS1, PLAUR, GPR84, RIGI, SLCO4A1, S100A4, IFI44L, EOMES, RPS27A, ACTR2, ADORA2A, PLAU, DSG2, PLP2, GGA1

Column: pcbi.1006951.s003.xlsx-S2_Table-Unnamed_62
Genes (44): CD72, RASL11B, RND3, MAP3K1, GBP2, FABP5, TRIB1, PIK3R1, CSMD1, CHN2, CLEC4A, PTGS1, ARHGAP28, PLA2G15, TIMP1, APOBEC1, POGK, GRAMD4, RAMP1, G0S2, TUBB4B, HNRNPH3, SRC, NUF2, TMEM60, SESN1, C1orf122, RBCK1, VPREB3, ADAM19, CLEC5A, NEURL3, FANK1, PARP9, PHC2, TNFAIP3, TUBB2B, IGF2BP2, WARS1, SELL, TBC1D2, USP4, LIMS1, PICALM

Column: pcbi.1006951.s003.xlsx-S2_Table-Unnamed_63
Genes (44): SEMA4A, SLFN11, NUSAP1, TCF7, FBXO33, LILRA3, EMILIN2, CD1B, POR, FOLR1, SPRY1, IDH1, VMA22, TP53INP1, HNRNPU, CXCL3, RCAN2, CCR2, NIBAN3, OPTN, ADAR, BCAS4, BAIAP3, LMCD1, TRIM21, CBFA2T2, LSM5, ENPP4, IRF4, CERK, PARP9, CXCR6, MTA1, FMOD, SORL1, MOB1B, POLR2J2, CITED4, PTTG1, ANOS1, CDCA2, KIF2C, ZNF549, SH3PXD2B

Column: pcbi.1006951.s003.xlsx-S2_Table-Unnamed_64
Genes (44): SMAD4, NUSAP1, LAMA1, LDHB, FILIP1L, CDCA5, SLC38A6, PRDX6, DTX3L, CXCR2, DAB1, FMNL1, SLA, CEP135, CYSTM1, ARHGEF2, CEBPD, PLCG2, SLCO2B1, USP18, IL18RAP, H2BC21, BLNK, RAB9A, TNFRSF10D, SLC25A3, FLNB, PRDM15, BAIAP2, RNF130, ABCA2, TMEM119, FCGR2A, SLC16A12, CCR2, HPX, BCL2, MMP12, POLR2J2, CFLAR, EEPD1, TNIP1, MMD, BAZ2B

Column: pcbi.1006951.s003.xlsx-S2_Table-Unnamed_65
Genes (45): IFIT1B, TMEM140, IRF8, ANG, VEGFB, RAP2B, RARRES1, PDLIM1, CIRSR, S100A8, DHX33, NUP98, SUSD4, ACTN1, WARS1, HES1, HLA-F, COL4A4, SAA1, ARFGAP3, AKT1S1, PTPRM, CAPZA1, PDE9A, MIS18BP1, SERPINB2, GADD45A, ACSL1, IL6ST, SLC6A7, PLEK, SLAMF1, TOM1, CD151, ADAMTSL4, CPNE5, GJB2, HERC6, SLC16A10, LMO4, CD37, MCMDC2, PRKX, CCR10, CD302

Column: pcbi.1006951.s003.xlsx-S2_Table-Unnamed_66
Genes (45): KYNU, PKDCC, KLRD1, GLMP, GNG7, NCKAP5, CCNE1, NCAPG, LONRF3, ARPC3, STAMBPL1, APOC1, PGAM1, DHX58, ANXA5, BOK, CXCL8, SLC16A6, PLAAT4, BEGAIN, TNIP1, IL1R2, PDLIM1, PTER, PHIP, NCOR2, ALG13, CDKN2B, LGALS3, MPC2, NMRK2, CYTH1, RSAD2, ERN1, ATP1A1, IFI44L, ARF6, CIP2A, MAML1, DHFR, NUB1, MFNG, DDX60, GPR84, ACTR6

Column: pcbi.1006951.s003.xlsx-S2_Table-Unnamed_67
Genes (45): ANP32A, SLC1A3, EVL, GBP6, GLO1, ASPM, SNTB1, PTPRE, CYP7B1, HOMER3, PNPLA8, IFIT2, KDM8, OLR1, TBC1D9, SNCA, GCH1, KIAA1671, PKIA, MBOAT7, HMOX1, ARHGDIA, STEAP1, PANX2, HACD3, PPBP, TANC2, GBP2, CD72, ALCAM, MDM4, ERN1, GREM2, FBP1, PYCARD, MEST, MTFR2, RASSF4, ACAT1, CXCR1, GSTM2, CCL22, BLOC1S6, INPP4A, PLA1A

Column: pcbi.1006951.s003.xlsx-S2_Table-Unnamed_68
Genes (44): DHRS9, TIA1, TNFRSF10B, DTX3L, IFIT1, MMP9, NECTIN2, HCST, ARFIP2, IRAK2, TFRC, SNRK, KCNC4, INIP, RGS12, NTS, SOCS1, TAGAP, DHX58, HBP1, ADORA2A, ACSL5, MRC2, CCDC106, HTR7, ACSS1, MMRN1, RBM6, CLSPN, FES, NDC80, KLF6, RAB7B, NBN, EIF1AX, MAFF, SERPINE1, SVIL, FBH1, MSR1, FOLR1, HLA-DQA1, SLC29A1, PGD

Column: pcbi.1006951.s003.xlsx-S2_Table-Unnamed_69
Genes (42): TBK1, PLTP, RHBDF1, CXCL2, ZNRF1, RECQL, CYP2S1, SHTN1, KLRC1, COXFA4L3, TRIM34, P2RX4, KLF2, THAP12, SLC39A10, PCMT1, ZBTB16, HIVEP1, PICALM, TIMP4, TCF12, FCRL1, IL15, DNASE2, MSC, GIT2, DNAJC5B, CHST13, TNFRSF21, IL6ST, MSRB3, VAT1, CGN, TTYH2, ABCA3, SPRY1, CXCL9, RAP1GAP, CILP, CH25H, TGFB1I1, FAM153A

Column: pcbi.1006951.s003.xlsx-S2_Table-Unnamed_70
Genes (43): GPATCH4, SRR, NFKB1, GDF3, CREM, SH2B3, COL11A1, ACOD1, RNASE3, BTG3, RTP4, DCSTAMP, SGK1, SHISA5, EPHB3, UBE2E2, IFI27L2, TMEM236, SCG5, KLRD1, UBE2D3, SPARC, EME1, CCDC88A, GTSE1, NFE2L3, ALOX15, POR, RPS15A, ME1, PRAG1, MPEG1, GRAMD1A, TSC22D3, RAC2, GIMAP5, CCND3, SRPX, C17orf58, GBP6, DUSP23, TREM2, CXCL1

Column: pcbi.1006951.s003.xlsx-S2_Table-Unnamed_71
Genes (44): SLC2A5, TUBB, ALDOA, KRR1, TIMP1, TOM1, ALOX5AP, LTB4R, RAB3IL1, PLXNA4, GPNMB, GALM, TBC1D16, INPP4A, KYNU, MTHFD1L, IRGM, IFI44L, CCL2, BCL6, NPM1, MS4A6A, RNPC3, PGRMC1, MSH3, CD1E, CFD, SNED1, MS4A4A, RNF128, RAP1A, DERL3, PLIN4, ABLIM1, VSIG4, TNIP3, SLC44A1, ATP5F1C, SLBP, DPP4, MNDA, AK5, TAP1, ENPP4

Column: pcbi.1006951.s003.xlsx-S2_Table-Unnamed_72
Genes (44): UBE2T, GPR34, ST6GAL1, SLC1A3, FCRLA, MT1X, KLRC1, OAS3, RPL37A, HK3, PTPRS, ATP6V1A, SLFN11, IL6ST, LINGO4, PTPN12, SLC5A3, IPMK, FPR1, KLRB1, IL12B, CDKN1A, BMERB1, NBEAL2, CLIC4, NFYC, PLIN2, CHCHD10, FOLR2, EXOG, GLIS3, KIF26B, NFATC1, GREM1, PARPBP, SNTA1, TCN2, RPS6KA5, FGG, SPAG5, ATP8B4, SLC35E1, TNPO1, MB21D2

Column: pcbi.1006951.s003.xlsx-S2_Table-Unnamed_73
Genes (41): PGAM1, EIF3G, DNAJB1, CLEC6A, GPNMB, APOE, SECTM1, ADGRB2, TENT2, SKI, CD36, PLPP5, KLF4, ATF3, WIPI1, NLRP3, PCOLCE2, CLEC5A, TNFRSF25, SOX8, TRAF3IP2, IL17F, PPP1R15A, APOL3, PLD1, APCDD1, MIF, MT1X, MMP12, RSAD2, TFCP2L1, LDB2, JAKMIP2, TNFRSF10C, SH2B3, IRF2, RPS10, MT1A, STAT1, NFE2L1, CA13

Column: pcbi.1006951.s003.xlsx-S2_Table-Unnamed_74
Genes (42): SELENOP, S100P, DNPEP, MAP3K8, MT2A, DNAJB4, APBA2, NFKBIA, SDCBP, OXNAD1, ACP2, AKR1B1, TFPI, PPP1R9B, CIMAP1B, SLFN11, PRNP, MED12L, RGS16, EDA2R, NPM1, MCF2, TUBA1A, DENND1B, ZNF430, EIF3H, CAVIN1, RIGI, FCRL5, TAP1, PCNX1, KLK13, BCL6, RSL1D1, SEMA6B, GOLPH3L, HMOX1, ADAR, RAD51, PRAM1, ITPRIPL2, AIF1

Column: pcbi.1006951.s003.xlsx-S2_Table-Unnamed_75
Genes (42): APOC1, CXCL3, MAPK14, THBS1, SVIL, SMARCC1, GEMIN4, IFI44L, OTUD1, SINHCAF, C14orf132, SGPP2, S100P, EIF3J, RADX, KLHL14, MTMR12, RIPK2, CLEC4A, FRZB, FUCA1, PSTPIP2, ZC3H12A, LGALS3, CYP27B1, PER1, TUBB, MYC, ACTG2, SOX8, SERPINA3, BRAF, MLKL, FKBP15, VCL, GALT, TLE2, KLRB1, NFKBIE, TNFAIP3, HTRA2, TDRD9

Column: pcbi.1006951.s003.xlsx-S2_Table-Unnamed_76
Genes (43): FUCA1, MYC, ALPK1, SAMHD1, CFAP74, ANXA5, NCR1, CXCL3, ARL6IP1, PARD3, XAF1, PLXDC2, P2RX7, ARNT, IFI30, NRGN, MS4A7, PYGB, IGF1R, TMED5, CLIC5, DDX19A, TGFB1I1, KRT8, TXNDC11, MAP3K14, EIF3E, PTGES, SNTN, MTHFD2, PARVB, SDC4, GGT5, CCR2, NDFIP2, TMEM200A, SPINT2, NCAPG, TIAM2, SNX9, TGFBI, MFSD1, SEMA4A

Column: pcbi.1006951.s003.xlsx-S2_Table-Unnamed_77
Genes (40): SLC7A7, HPS3, QPCT, DDIAS, RPS7, IFI44, MGAT4A, RSAD2, TM9SF2, EMP1, PFKFB3, EVI2B, EIF3G, PFKP, SGK1, BACH2, CPD, NSMCE3, NCKAP5, NLRP7, LEP, TMEM236, MPZL2, LGALS1, ASPH, PLBD1, FKBP1A, INTS6, TGM2, BRINP1, MARCKSL1, IL1R2, SIRPG, MIS18BP1, ATP11B, TST, ICAM3, CHD7, EIF1AX, CXCL3

Column: pcbi.1006951.s003.xlsx-S2_Table-Unnamed_78
Genes (41): CD82, RHBDF1, FERMT2, CERS3, MAPKAPK5, PRMT9, TUBB3, PDE7B, NUPR1, TIMP3, RALGPS2, ELL2, EIF3H, EPHB1, AUNIP, EDA2R, CD302, HLA-F, LILRA4, PELI1, TPST1, ETV3, RAP1A, IFI44L, C1orf162, EIF3K, EPHB4, RBPJ, MTOR, RNASET2, SH3PXD2A, SF1, CD86, CXCL6, RNASE1, HOMER2, INPP1, PLA2G15, SLPI, ZSWIM4, HERC6

Column: pcbi.1006951.s003.xlsx-S2_Table-Unnamed_79
Genes (42): TRIM59, LMCD1, NEDD4L, CCHCR1, NEK10, LMNA, EIF5B, BPI, PTPN12, EIF2AK2, TNIP1, UBE2I, EIF3E, PRDM8, KIF18B, ALOX5AP, TLR10, VPS37A, CSTB, B2M, HOXB2, MYO15B, S100A8, TRIM6, KLHDC8B, TOP2A, PDCD4, PLB1, SERPINE1, FSCN1, HEBP2, ZUP1, SMARCC2, IFI16, SCARB2, MT1E, CXCL8, NFKB1, DDIAS, TSC22D3, TMEM138, PCSK1

Column: pcbi.1006951.s003.xlsx-S2_Table-Unnamed_80
Genes (42): RRP1B, LEP, CDK14, AOX1, EIF1AX, GMFG, MAP4K3, VSIG4, TNFRSF10C, KIF2C, PNPLA6, PHLDA1, H2AC20, LSS, SAA1, WARS1, SRGN, CDC14A, SNRPN, TNFSF13B, IL10RA, HHEX, GPAT2, PIM1, ID3, CTTN, WNT10A, CLTC, DDX60, HOMER1, XRCC2, BEST4, PTGER2, SPAG5, RIN1, ZNRF1, PRDX3, BSG, GTF2H2, MAGED4, CHPT1, RECQL

Column: pcbi.1006951.s003.xlsx-S2_Table-Unnamed_81
Genes (34): MAST4, DEPTOR, USP4, TNNI2, SNX8, NFE2, TUT7, MIGA1, NME4, PTEN, DUSP2, AQP9, UBE2L6, HTRA2, MFNG, SDCBP, ATG9B, EIF3A, LGMN, ABHD15, CD93, RORC, CLINT1, LYZ, SPEN, MITD1, PLA2G15, IRF9, DLG3, ITGA4, IFI27, SLC16A3, RAD51, CEBPD

Column: pcbi.1006951.s003.xlsx-S2_Table-Unnamed_82
Genes (35): ALDH1A1, TANK, NOS3, AEBP1, CHSY3, PDLIM7, TTC13, HSPD1, BRAF, SLAMF1, NLRC5, RABGGTB, NAIP, TSC22D1, TAF1D, ULK1, PIEZO1, SLCO2B1, DAAM2, ITGA6, TRAFD1, DENND3, TDP2, NYNRIN, ANXA2, COL24A1, SRP72, DAZAP2, MEF2D, ZNF814, PML, SFXN5, THBD, EIF3K, NUP214

Column: pcbi.1006951.s003.xlsx-S2_Table-Unnamed_83
Genes (36): LIPC, TSPAN32, ARFIP2, TEX2, PCSK5, MS4A6A, OR2W3, RTP4, MGST2, ACSL5, GBP4, SCPEP1, AIM2, TAF15, MED21, PNPT1, CYP4V2, CD300LF, MAFB, RPS19, PPM1F, CCR7, DTL, EIF5B, CITED2, SDC4, IRAK2, SSC5D, CLEC4A, OAS3, IFIH1, NAB2, SLC25A33, PCED1B, GAB2, NR4A2

Column: pcbi.1006951.s003.xlsx-S2_Table-Unnamed_84
Genes (36): SCPEP1, DHX58, TCEAL4, GOLGA8B, SUZ12, SEC14L1, LRP8, YWHAH, ADM, CGREF1, CCR2, EGR1, IQGAP2, MT1G, PLPP5, CACNA1D, SLC41A2, OSBP2, CCL8, MYL6, VCAN, HSPA5, FCGR1A, CYP2S1, FST, TXNRD1, TCN1, SLC6A6, AIF1, CARD9, TMEM70, CDK17, DCPH1, FKBP1A, HBEGF, GEM

Column: pcbi.1006951.s003.xlsx-S2_Table-Unnamed_85
Genes (34): RECQL, OLR1, SPCS3, FCGR2A, HSPH1, MME, VMP1, RHOB, PLA1A, PRXL2A, NEDD4L, E2F8, CERK, TSPAN33, ESPNL, TMEM106B, POLB, VIM, ARHGAP42, SMAD7, UBE2L6, RHOJ, RAB7B, CDKN3, GBP2, SOD2, DMXL2, S100A11, LAMB3, JPT1, SAT1, PSEN2, VWF, FCER1G

Column: pcbi.1006951.s003.xlsx-S2_Table-Unnamed_86
Genes (36): PHYH, XPA, CFB, RAC2, GCH1, BSG, FHIT, ACTG1, SHCBP1, PLAAT2, FLRT3, EEF1A1, PHC2, ST6GALNAC5, FANCL, HLA-DPA1, TK1, CD5, SMARCA5, ACO1, LPAR3, BTG3, DAB2, ST3GAL2, SLC25A37, ZNF69, PFN1, TMEM63A, CAPG, WARS1, EPSTI1, VDR, PSMB8, CDR2L, HMOX2, IDO1

Column: pcbi.1006951.s003.xlsx-S2_Table-Unnamed_87
Genes (34): CTSH, CARMIL3, S100A14, STING1, CXCL11, HSPA13, RUNX2, DLG1, TNFSF9, AK3, TMEM236, TRIM45, TLR2, RABGGTB, CORO1A, TMEM62, SPHK1, RGS18, NMNAT3, PHYH, CCL5, SSPN, RPLP1, SLC16A3, PMPCB, LY6E, PRDM1, SPON1, RNF144B, TMF1, IQGAP3, RASGRP2, BPGM, TNIP3

Column: pcbi.1006951.s003.xlsx-S2_Table-Unnamed_88
Genes (35): CNGB3, LST1, NUBPL, PIK3CB, PLTP, SUCLA2, ZC3H12A, ADAMDEC1, PON2, CCL22, CERS3, PRG2, CIT, IL1B, EZR, PHACTR2, LRP8, HNRNPA0, CLEC5A, STING1, NDUFA7, LILRB1, COL18A1, LRRC25, STAT1, GPBP1, NUSAP1, GDPD5, KLF5, TNRC6B, NFKB1, CFD, CDH4, CYTL1, B4GALT3

Column: pcbi.1006951.s003.xlsx-S2_Table-Unnamed_89
Genes (34): CCL3, ADAM8, HBEGF, GUCD1, LRRN4, PRXL2A, NDUFS5, GPR176, LRRK2, TRAF4, IFI35, PDE5A, PARP14, UBE2H, TMIGD2, CD58, AGRP, PARP10, ACTB, DSCAM, PTP4A2, CD68, SLC41A2, PSEN1, CDK1, S100A6, AFAP1L1, CSF2RB, MYO6, EIF2AK2, GALNT3, NFKBIE, BEX4, TTC9C

Column: pcbi.1006951.s003.xlsx-S2_Table-Unnamed_90
Genes (35): AHNAK, GPR85, IRF1, CLCF1, CLEC4G, WLS, ACOT9, SLC44A2, TMEM236, NFS1, CXCL1, SCML1, JTB, SYT11, HMOX2, TMEM229B, PDLIM7, BOLA2, LRP12, TMEM116, NKD1, CCR4, CEBPD, RTKN2, CXCL5, CCR2, LILRB2, JAG1, UGCG, LRTM2, SPRR1B, PARP9, PIAS4, RSAD2, CELA1

Column: pcbi.1006951.s003.xlsx-S2_Table-Unnamed_91
Genes (35): PARPBP, FCGR1A, TRIM34, UGCG, NPL, P2RX1, PRXL2C, ARSI, PRPF40A, CD72, GAB2, LST1, CYTL1, PPP1R15A, ITGAL, MTF1, ITGB7, MAPK10, UBXN4, AUH, NECTIN2, NAIP, FCAR, PIK3R1, RHOB, ELN, HSPG2, FOS, RNF145, CEBPA, FAM89A, SORL1, NUP62, CFD, LDLR

Column: pcbi.1006951.s003.xlsx-S2_Table-Unnamed_92
Genes (33): RUNX1, ATP6V0A1, LST1, NAMPT, DLG1, NMI, CDC42EP3, NDUFB5, NLRP3, UBE2C, NCF4, G0S2, MLLT6, CCL17, APOA1, CLEC11A, ADM, FCGR1A, RIF1, CD99, AFF3, CCR1, IL7R, TAP2, PPIA, SMAD7, YTHDC2, BCAT1, SLFN12, PTPRO, RASGRP3, CCL13, F13A1

Column: pcbi.1006951.s003.xlsx-S2_Table-Unnamed_93
Genes (33): CLK1, CSF3R, MT1F, MS4A4A, LIPA, ZNF530, MALT1, CLEC4A, G3BP1, CDCA5, TNS1, VEGFA, CD36, C5AR1, TNC, MME, ZFP90, EZR, SEMA6B, CTPS1, NOG, UCK2, MXD1, LST1, EID1, SERPINA1, GNB4, MOXD1, MSR1, ADGRL2, HNMT, KLF9, GGTLC1

Column: pcbi.1006951.s003.xlsx-S2_Table-Unnamed_94
Genes (32): SOCS3, DHX40, CHN2, SRSF6, ETS2, LSM10, CLDND1, TENT5A, CXCL9, F2RL1, LST1, SPRY2, IL7R, SERTAD3, HYCC2, DBI, EPSTI1, SELENOP, KLF6, CEMIP, INPP5A, ATP2B4, TSPAN32, FN1, EMP1, CSK, ZBTB35, SLAMF1, LRRN3, LARP4, PTGES, LYPD8

Column: pcbi.1006951.s003.xlsx-S2_Table-Unnamed_95
Genes (31): PRODH, IL2RG, ORC6, U2AF2, CD37, ZNF43, TRIM5, EVL, ATP2B4, MARCKSL1, SLC7A5, SRP9, SMOX, DUSP6, TSPO, GADD45A, SECTM1, HADH, SLC6A12, SEMA3A, ZNF195, BEX3, LST1, LILRB4, CENPP, CCL8, FCER1G, TLR2, STRN3, STAB2, NMI

Column: pcbi.1006951.s003.xlsx-S2_Table-Unnamed_96
Genes (32): CD86, CTSL, CCL2, MILR1, PDIA6, MAP3K7CL, BEX3, FBXO40, ILK, DPH5, TIMP1, WASF3, CDKN1A, IFI35, ADGRA2, FBN2, EEIG2, ZNF749, MAFB, LPL, IFIH1, ZRSR2, PIK3CB, DTX1, TMEM126B, PIAS4, JUN, PLK2, CA12, GZMB, MAP2K3, FCGR2A

Column: pcbi.1006951.s003.xlsx-S2_Table-Unnamed_97
Genes (31): SLC16A3, ABCA1, CCL5, PLAUR, PPIG, MRPS6, NDN, USP49, PXDC1, STAT1, DTL, SAMD12, GLB1, YPEL5, CXCL9, AIF1, PDE4B, ZFR, AGPAT4, CREM, GCNT1, PRPF40A, APOC1, NFKB1, NLRC5, MMP10, SLC35B2, PTPRO, CSF2RB, MS4A4A, MNT

Column: pcbi.1006951.s003.xlsx-S2_Table-Unnamed_98
Genes (28): IL1B, GCLC, DMP1, TECR, PTGS2, SYNE1, MYC, GRINA, PLSCR2, CENPE, LILRB2, NID1, DUSP1, CLIC2, RNASE1, PI16, PTPN9, LILRB3, RIF1, OLR1, AQP9, DDIAS, APOD, AKR1A1, BCL11A, GK, IFI35, XCL2

Column: pcbi.1006951.s003.xlsx-S2_Table-Unnamed_99
Genes (29): SNRPD2, CLK1, NABP2, MSMO1, SOX9, BIRC3, HAGH, ACP1, PTGER4, AKNA, FCAR, FCGR2A, ALPK3, MPEG1, MS4A6A, SLC3A2, MAP3K14, SIDT2, PCBP4, PNPT1, HAS2, GPR84, C1QTNF1, CTSH, P4HA3, PECAM1, TANK, ACKR3, RAB4A

Column: pcbi.1006951.s003.xlsx-S2_Table-Unnamed_100
Genes (29): TNFAIP6, SPART, DYNC1LI2, GAST, SLC50A1, PELI1, RNASE1, HAS2, TRIM5, FCGR2A, BHLHE41, NFIX, FBXO33, SOD2, CTDSPL, MS4A6A, ZMAT3, FUT4, CCR7, MPEG1, TMEM26, FOXN2, GRAMD4, CHSY3, SRSF6, NR4A3, FCGR1A, C1QB, SAMSN1

Column: pcbi.1006951.s003.xlsx-S2_Table-Unnamed_101
Genes (27): KCNK1, BAMBI, LPXN, MYO1G, NOL3, MET, PLEKHA4, MGMT, WARS1, BLVRB, IL1RAP, U2AF2, FTL, JUN, PDE4D, MS4A6A, SLC2A6, PLEKHG1, CSF3R, PBK, PSME2, E2F8, HPS5, DGLUCY, NPIPB3, NIBAN2, TRIM14

Column: pcbi.1006951.s003.xlsx-S2_Table-Unnamed_102
Genes (27): PPA2, FBN1, HELZ2, TNFAIP2, RPS29, DEPDC1, CLEC5A, MUC4, C1QB, STK17B, YOD1, TGIF2, PDPN, MYH6, LAMB3, ZRSR2, DCK, NR1D2, UBE2L6, CYTIP, VAMP1, CLEC4A, MYD88, CLIC1, SOCS3, CD163, NLRC5

Column: pcbi.1006951.s003.xlsx-S2_Table-Unnamed_103
Genes (26): IL1R2, CST3, TPI1, MUC5AC, CXCL16, EPHB6, TESK1, FCGR1A, CCR2, ETS1, DOCK7, S100A10, PPIG, TSC22D1, ADGRG5, ASPM, STAT5B, CDKN3, FYN, SLC29A1, POU5F1, EZR, SLC25A37, NPDC1, NAV2, CXCL11

Column: pcbi.1006951.s003.xlsx-S2_Table-Unnamed_104
Genes (26): SKP2, ATP5MG, NF1, PYHIN1, PSMB9, MAPK13, GPR65, HMOX1, PGGT1B, MLKL, TUBA1B, SSTR2, E2F7, L3HYPDH, PILRA, GPC4, ATF3, LGALS1, PRKCH, CEBPD, CENPP, SYNE1, ADAMDEC1, ACBD7, SLAMF1, FCER1G

Column: pcbi.1006951.s003.xlsx-S2_Table-Unnamed_105
Genes (24): CDK10, VMA22, GRN, NUCB1, CGAS, APOL6, WASF3, GPNMB, BRAP, OXTR, LAD1, CHST11, CST3, SYT11, MSR1, SNRPD2, PXN, VRK2, HSPB1, CRISPLD2, NFIX, ARL16, RIGI, ATP6V0A1

Column: pcbi.1006951.s003.xlsx-S2_Table-Unnamed_106
Genes (26): DNASE1L3, NPPB, RHOV, FAM53B, MPP1, DYNC1LI2, CXCL10, S100P, CD1B, LST1, CENPE, MT1H, TMEM205, SLC25A3, CAND1, PLIN2, RCL1, TTK, RAB11FIP1, IRF9, MARCO, SLC44A4, AKAP13, LILRB1, NDN, GARIN1A

Column: pcbi.1006951.s003.xlsx-S2_Table-Unnamed_107
Genes (27): HAP1, DDX60, NUSAP1, GPR176, ZMYND11, IL18RAP, GPNMB, PLA1A, EXOG, GPSM3, LATS2, PTGS2, ARL5B, APBB2, LY96, CMTM6, CITED2, NAIP, NUPR1, GPR84, OSBPL3, TTK, NOL3, VNN1, MLLT6, MTHFD2, H2BC21

Column: pcbi.1006951.s003.xlsx-S2_Table-Unnamed_108
Genes (26): RAB11FIP5, VAMP1, SIK3, LILRB1, RAPGEF5, SLFN11, ENC1, GJB4, PER2, LMNA, PECAM1, NYX, MBOAT1, NUSAP1, S100P, ZBP1, CD68, FCGR2A, LDHB, DENND5A, MCUB, AP1S2, DHX58, BMPR1A, PLEK, MT1F

Column: pcbi.1006951.s003.xlsx-S2_Table-Unnamed_109
Genes (26): RARG, GABARAP, SF3B2, PTMA, BATF2, GATM, ETS2, FBP1, OXCT2, SLC16A6, APBB1IP, BTF3, ITGB8, CALHM6, C9orf72, NTAN1, PSME2, COL4A1, TNFAIP6, TRA2B, EPSTI1, GAST, CHL1, RILPL2, ASNS, P4HA2

Column: pcbi.1006951.s003.xlsx-S2_Table-Unnamed_110
Genes (25): BOK, GRAMD1B, PPP1R18, CAPZA1, H2AC18, TLR6, LPIN2, NEGR1, RSAD2, SF3B1, RALGDS, ARL5C, SLC7A5, PRDX2, MCUB, IRF7, SLC35F2, PLAC8, TWF1, IL1RAP, ZYX, COL5A3, MT1X, PALLD, DMP1

Column: pcbi.1006951.s003.xlsx-S2_Table-Unnamed_111
Genes (26): TAPBP, CYP3A4, DENND11, ATP1B1, PAPLN, CCR1, PYHIN1, CD14, ACP2, EREG, ESCO2, PTPRE, PRKAG2, CRISPLD2, ARPC1B, CA12, AKAP19, SAMD9L, RUNX1T1, LGALS3, SKP2, HERPUD1, MYD88, SNRNP200, NTAN1, SLC35G1

Column: pcbi.1006951.s003.xlsx-S2_Table-Unnamed_112
Genes (25): THBS4, ARID5B, SH3BGRL, CUL4A, H1-2, NONO, CAVIN3, CLDN4, SLC16A12, IL6R, SPRY2, EVL, MSR1, HLF, DTX3L, LAIR2, PARD6G, GLIPR1, IFI30, MGST2, SLA, PLIN3, ANKRD22, NBN, HCLS1

Column: pcbi.1006951.s003.xlsx-S2_Table-Unnamed_113
Genes (24): BRAP, IGF2, DNAJB6, PIK3AP1, RAD51AP1, SAA4, HMGB1, IL1R2, NNT, DPM2, TRIM59, FSTL3, SMARCD2, IQGAP3, SFPQ, GABBR1, NDC80, MARCO, LGALS9C, CSF2, HIVEP1, RYBP, TNFSF10, DAXX

Column: pcbi.1006951.s003.xlsx-S2_Table-Unnamed_114
Genes (25): STK17A, MRPS6, SSTR2, ARHGDIA, CCL4, CAND1, EMP3, ZBP1, NEDD9, TMEM106A, NDP, ENTPD6, CRIP1, NUPR1, RPL7A, ID3, MT1E, CHEK1, TUBB3, CAB39, BTN3A1, SERINC3, GRAMD1A, PILRA, HSPA9

Column: pcbi.1006951.s003.xlsx-S2_Table-Unnamed_115
Genes (26): MVD, ZMYND11, RHBDF1, NUPR1, GALNT15, ELL2, PELI1, GATA3, CCL8, GSN, GYPB, SIGLEC1, SEMA3E, FAM3B, PLEK, GRN, NUCB1, SESTD1, PRDM12, IGF1, RGS10, GYPC, HOMER2, IFI44, IL7R, KYNU

Column: pcbi.1006951.s003.xlsx-S2_Table-Unnamed_116
Genes (25): XRN1, SSBP3, IL33R, PRDM8, CYP51A1, LILRB1, LRP1, KCNAB1, MMP9, MPHOSPH10, ZNF281, DHRS9, BMPR1A, SLC1A3, NCR2, TPT1, SRGAP2, MYADM, KATNA1, PML, RIOK3, GK, CORO1A, RGS16, CORO2A

Column: pcbi.1006951.s003.xlsx-S2_Table-Unnamed_117
Genes (26): IMP4, SLC29A1, SPARC, LY96, CXCL3, LRPAP1, ESCO2, CALHM6, MS4A14, B4GALT4, CEP19, RAB10, SPRY1, CHST13, NFE2L1, SF3B2, ADD3, SPATS2L, CKS2, PRKD2, IL32, HMMR, VAMP5, PIK3R5, GNA15, FZD8

Column: pcbi.1006951.s003.xlsx-S2_Table-Unnamed_118
Genes (23): YBX3, PCNX1, IL1RN, MKRN1, F3, PYHIN1, ARHGDIA, CILP, GOLGA7, APP, IRF9, CD40LG, BHLHE41, ACP5, SF3B3, MS4A6A, GJB5, PSG5, FCGR2A, GRIN2D, CDKN2A, MYOF, ADAR

Column: pcbi.1006951.s003.xlsx-S2_Table-Unnamed_119
Genes (22): RASD1, CR1, MEGF10, RAB31, ME1, GFPT2, SF3B1, GABARAP, CD14, ZNF337, CXCL16, CA13, ANKRD22, BTG3, GPR84, CCR9, CYP2D7, SERINC2, RAB40B, NIBAN1, ZNF652, TTC39C

Column: pcbi.1006951.s003.xlsx-S2_Table-Unnamed_120
Genes (24): FHL1, H4C3, SLC16A6, TLR6, ITGB1, AHCTF1, C4A, SLC37A1, KLRK1, KNL1, SERPING1, CYP27B1, AP1S2, TAPBP, CALR, ORC4, PNP, FOXP3, SLC9A1, MLH1, CCDC167, C12orf57, RAPGEF3, EREG

Column: pcbi.1006951.s003.xlsx-S2_Table-Unnamed_121
Genes (24): PSMC3, AFDN, UNC5B, SNRNP200, NCOA7, DMC1, GZMK, TIMP1, EPB41L4B, MAP3K11, EOGT, CD14, RTN4RL2, CLK1, SH3BGRL3, C2, APBB3, ACP5, KLF4, RFTN1, GCH1, TMEM205, RASGRF1, RUNX2

Column: pcbi.1006951.s003.xlsx-S2_Table-Unnamed_122
Genes (23): LY6E, TSKU, RHOV, PSMD14, FPR2, SSH2, ACOD1, SLFN5, FURIN, GPR162, NINJ1, NONO, ALDH1A1, WFDC12, SPECC1, UBE2C, ENO2, TRIB3, SRGN, GNAI2, CAMK1, FLOT1, HCLS1

Column: pcbi.1006951.s003.xlsx-S2_Table-Unnamed_123
Genes (24): SERINC2, RCBTB2, HAVCR1, DRC2, SNUPN, SCG5, ANTXR2, CEP350, RIF1, FCGR1A, IGF2, CALHM6, EIF3E, DUSP10, PGAP6, PDCD1, GAPDH, EXO5, SFPQ, EBI3, CHST7, TMEM106A, SMIM3, C1QA

Column: pcbi.1006951.s003.xlsx-S2_Table-Unnamed_124
Genes (23): PARP14, RPL17, PTPRE, MMP13, CALHM6, PPA1, CTTN, PERP, PLEKHF2, HSPA9, NLRP3, DLL4, EPCIP, HAP1, MNDA, SERPINA1, HTR4, SP100, YBX1, PRDX1, KLF4, RUNX1T1, CHPT1

Column: pcbi.1006951.s003.xlsx-S2_Table-Unnamed_125
Genes (24): CD52, ADAM15, NBN, MVD, KRT80, DEPP1, ACAP1, SHISA5, HMMR, IRAK2, LAIR2, CTLA4, ADORA2A, SYNCRIP, SAT1, CCL5, ADAM8, CCR2, IFI44L, GSN, ACTR2, SLC16A10, CHCHD10, TG

Column: pcbi.1006951.s003.xlsx-S2_Table-Unnamed_126
Genes (22): XCL2, RGS16, SLC25A44, MS4A7, KLF4, RAB19, ACOT7, TPM4, CD68, LRP1, MPHOSPH10, KLHDC8A, A4GALT, MAN2A1, HNRNPAB, DDX59, RPS6KA3, SIGLEC10, CHST7, NOTCH2, FCGR1A, SLC25A29

Column: pcbi.1006951.s003.xlsx-S2_Table-Unnamed_127
Genes (23): RNF149, ITGB8, CX3CL1, RAD51AP1, SPATS2L, CCNDBP1, IMP4, RCBTB2, TBC1D8, COXFA4L3, SLC22A7, IFI27L2, CSE1L, GBP5, GCNT4, CCM2L, TGFBR2, MYOF, GLIPR2, LRPAP1, CYB5R5, UBE2C, RGS1

Column: pcbi.1006951.s003.xlsx-S2_Table-Unnamed_128
Genes (22): SCARA5, APP, TXN, VHL, PIM2, CXCR4, SLC7A7, TFAP2A, GPBAR1, MMP14, CXCL3, ZNF836, STOM, CAT, IL1RN, ATP5MG, CD40LG, HIVEP1, HFE, KPNA6, APOE, MS4A7

Column: pcbi.1006951.s003.xlsx-S2_Table-Unnamed_129
Genes (20): CELF5, NBPF10, ZNF337, CR1, CXCL3, PLEKHA4, DPP4, ATP5F1E, NEO1, SLC29A1, VMO1, TGM1, SSBP4, SMARCB1, NME1, MVP, METTL1, STON1, TIMP2, TSPAN33

Column: pcbi.1006951.s003.xlsx-S2_Table-Unnamed_130
Genes (21): SLC7A6, ADAMTS4, BEX3, ACO1, IL4I1, GRAMD1A, KLK1, NABP1, RAB3IL1, SMTNL1, OAS2, SLFN11, CCL15, DCAF6, ATP5F1C, IL4R, CASP4, AKIRIN2, PSMA1, C4A, TNPO1
